Paper: PMC3564800
Gene lists read by software from the paper's tables and supplementary files (Rummagene). Names were converted to human gene symbols, whatever the organism studied; row order is not kept.

Column: pmed.1001383.s010.docx-0-Gene_name; pmed.1001383.s010.docx-1-Gene_name
Caption: ULSAM [three missing SNPs] and were still included in the BMI allele score analysis. **Table S1**  Minor allele frequency (MAF) for the BMI and vitamin D-related SNPs. (DOCX)  Click here for additional data file
Genes (16): ETV5, FAIM2, DHCR7, MTCH2, GC, CYP24A1, NEGR1, FTO, MC4R, SEC16B, CYP2R1, KCTD15, BDNF, GNPDA2, SH2B1, TMEM18
